Paper: PMC11201306
Source: Rummagene, which extracts columns of genes from supplementary tables. Genes are given as human symbols even where the study used another organism, and not in the table's order.

Column: 11658_2024_Article_608.nxml-Table_1-Gene
Genes (11): GLS, DLD, FDX1, DLAT, PDHB, PDHA1, MTF1, LIPT1, SLC31A1, CDKN2A, LIAS
